Paper: PMC12216285
Source: Rummagene, which extracts columns of genes from supplementary tables. Genes are given as human symbols even where the study used another organism, and not in the table's order.

Column: 41598_2025_4292_MOESM5_ESM.xlsx-Sheet1-Supplementary_Data_S5_Sum_of_perturbation_scores_in_mesangial_to_myofibroblast_pseudotime_analysis
Genes (112): AHR, ARNT2, ATF3, ATF5, BCL11A, BCL6, BHLHE40, BRCA1, CEBPD, CEBPG, CENPB, CREB5, CUX2, DMRT2, EBF1, EGR1, EHF, ELF3, ELF5, EMX1, ESR2, ESRRB, ESRRG, ETS2, ETV3, FOS, FOSB, FOSL2, FOXC1, FOXN2, FOXP2, GATA2, GATA3, GRHL2, HESX1, HLF, HNF1B, HNF4A, HNF4G, HSF2, ID2, IKZF1, IRF7, IRX2, JDP2, JUN, JUNB, JUND, KLF11, KLF2, KLF3, MAFF, MAFK, MECOM, MEF2B, MEF2C, MLXIPL, MYEF2, NFATC1, NFATC2, NPAS3, NR1H4, NR4A1, NR4A2, NR4A3, OVOL2, PATZ1, PAX2, PBX4, PLAGL1, POU2F2, POU3F3, POU6F2, PPARG, PRDM16, PROX1, PRRX1, PRRX2, RARB, RELA, RFX2, RFX4, RFX8, RORC, RUNX1, RUNX2, RXRB, SIM2, SOX4, SOX9, SPIB, TBX2, TCF3, TFDP1, TFEC, TP63, TWIST2, ZBTB16, ZBTB49, ZBTB7C, ZFHX3, ZFP3, ZFY, ZNF18, ZNF329, ZNF331, ZNF341, ZNF410, ZNF563, ZNF589, ZNF85, ZSCAN31

Column: 41598_2025_4292_MOESM6_ESM.xlsx-Sheet1-Supplementary_Data_S6_Sum_of_perturbation_scores_in_PEC_pseudotime_analysis
Genes (149): AR, ARID5A, ARID5B, ATF3, ATF6, ATF7, BACH2, BARX2, BCL11B, BCL3, BCL6, BHLHE40, BMAL2, CEBPD, CREB5, CTCF, CUX2, E2F6, EBF1, EGR1, ELF3, ELF5, EMX2, EPAS1, ESR1, ESR2, ESRRB, ETV5, FLI1, FOS, FOSB, FOSL2, FOXC2, FOXO1, FOXP2, GABPA, GATA3, GLI2, GRHL2, GZF1, HERPUD1, HES4, HIC2, HIF1A, HIVEP2, HIVEP3, HLF, HNF4A, HOMEZ, HOXA5, HOXB2, HOXB4, HOXB5, HOXB6, HOXC8, HOXD8, ID1, ID2, ID3, IRF1, IRF8, JUN, JUNB, JUND, KLF2, KLF5, KLF6, MAFF, MAFK, MAZ, MECOM, MEF2D, MLXIPL, MTF1, NFATC2, NFE2L1, NFIL3, NFKB1, NFKB2, NPAS2, NR1D2, NR4A1, NR4A3, NR6A1, NRL, OVOL2, PBX3, PKNOX2, POLR2A, POU5F1, POU6F2, PPARGC1A, PRDM16, RARA, RARB, REL, RFX2, RORC, RUNX1, RXRB, SIM1, SIM2, SIRT6, SOX4, SP4, SPI1, STAT1, STAT2, STAT5B, TBX2, TBX3, TCF7L1, TFAP2A, TFAP2B, TFAP4, TFEC, THRA, THRB, TOPORS, TP63, VEZF1, WT1, ZBTB14, ZBTB16, ZBTB17, ZBTB47, ZBTB49, ZBTB7A, ZBTB7B, ZBTB7C, ZKSCAN1, ZKSCAN3, ZKSCAN4, ZNF121, ZNF24, ZNF257, ZNF322, ZNF331, ZNF382, ZNF394, ZNF41, ZNF410, ZNF547, ZNF549, ZNF563, ZNF713, ZNF740, ZNF770, ZNF85
